Paper: PMC6002717
Source: Rummagene, which extracts columns of genes from supplementary tables. Genes are given as human symbols even where the study used another organism, and not in the table's order.

Column: e02140-17.nxml--Gene_symbol
Caption: screening results, independent lentiviral vector preparations were used to consider the ability of the **2**  Results of confirmatory assays for M. mulatta ISGsIFNβ1ISG20INDO/IDOLGALS9PFKFB3RHOBBCL3TLK2ARHGEF3IRF7CCNA1IFITM3HK2PXKIRF1iso3IFITM2IFIT5ZNF385BTNFRSF10A
Genes (16): ISG20, IFITM3, TNFRSF10A, PXK, RHOB, PFKFB3, TLK2, IFIT5, BCL3, IFITM2, LGALS9, HK2, ARHGEF3, IRF7, ZNF385B, CCNA1
